Paper: PMC7877913 (part 2 of 5)
Gene lists read by software from the paper's tables and supplementary files (Rummagene). Names were converted to human gene symbols, whatever the organism studied; row order is not kept.

Column: elife-59629-supp31.xlsx-CG_SSI_lists-CG_SSIr2_2SD; elife-59629-supp5.xlsx-SSI-CG_SSIr2_2SD; elife-59629-supp30.xlsx-CG_SOr2-CG_SSIr2-CG_SSIr2_2SD
Genes (601): PRKCI ZNF207 SPPL2C LRRC8A CCDC28A DHRS2 SLC5A2 ESRP1 FUBP3 ERBB2 STK11 MTNR1A RPS6KL1 NF2 OR6C65 MROH5 CCDC181 MCMDC2 HSD3B1 CRMP1 KEAP1 PDS5B U2AF1 BIRC3 SLC7A10 ZC3H13 CCR7 PDCD1 CD79A FGFR3 TNPO1 SPATA31G1 BIN1 NRROS MTF2 SNX8 MSH2 PRR5 MAP2K4 ANKS3 CPEB2 CERK CRHR2 OR4C3 CES5A DMRT3 PNKP OR10G7 CDCP2 TCF7L2 ALPL ADRA1B WT1 KCNG4 RASA1 PSEN2 SLC26A6 PRB3 SH3BP2 OR2C1 ARID2 HID1 PIK3R3 KCNJ5 B3GALT1 STAU2 TM9SF3 IWS1 BRD7 SOX9 RNF6 TBL1XR1 GJB4 SF3B1 OR6C75 CTCF RBM45 SPATA20 OR5B2 ZNF813 CACNB1 PTPN11 KCNJ11 DHX16 SLC16A1 TP53 KCNN2 GLT6D1 SAFB2 RPN2 OR2A2 SMAP1 BTBD17 SLCO4A1 OR1G1 UBQLN2 STAG2 FBXW7 FUT1 MYCN YTHDF3 PPP2R3B KCNQ1 PROM2 CCR4 NTNG2 CDH26 RBPJ KLF3 NSUN6 GP1BA DAZAP1 MYD88 GP5 BAP1 ASMTL APC ZRSR2 ASXL1 PLBD2 SLC1A7 MED12 RBM27 MMP14 FAM222B AMER1 TRAM1L1 MBD6 TRPV4 ZBTB18 TBX10 LIN54 NCK2 IGSF21 EME2 RAC1 MSL2 PIK3CA BRAF PCDHGA12 VIPR1 SLC24A3 TFAP2D AKT1 SLC2A1 HAPLN4 IRGQ PRKAR1B ZNF92 PCDHGB1 YLPM1 IL12RB1 MIDEAS SMAD2 CRP SERPINB10 GPR108 ITPRIP CSNK2A1 EHD1 SARDH CNKSR3 HLA-A AXIN1 FAAP100 TGIF1 HCRTR1 ANKRD33 TRIB2 ATM INTS6L H3-3A PRLHR MYADM OTX1 CDH1 KNOP1 TRIM22 MFRP SLC45A4 PIK3R1 OR5AU1 FOXL2 ZNF135 PRSS38 MAPK13 SERPINA4 HLA-B TBR1 SIX6 ENG NLRC3 CACNG2 HNRNPL TSC22D2 LMAN1 GRM6 CPN2 RB1 ACKR3 SLC22A11 UPF3A ACVR2A ATRX GFPT2 CDC73 HNRNPR CKAP2 CTNNB1 SRSF2 OR8B12 KIT ZNF563 TGFBR2 MDM2 MRGPRX1 CCT3 OR2T34 GSDME MGA KRT82 ABCG8 RFX5 PRAMEF2 KRTAP27-1 SENP6 OR6M1 TBX19 CCNJL TRDN AKAP7 FOXG1 YAP1 TGFBR1 KMT2D CEBPA OR10H1 DHCR7 OR5AK2 CALB2 SLC45A1 ADNP TBXA2R CDKN1A OR2J2 GUF1 NF1 MSH6 PRRT2 TACR1 PCDHGA9 RBM4 PGC PNCK GPR31 FLT3 CHRNG ZNF517 SLC47A1 CYLD HNF1A CRISPLD2 DYNC1LI1 THBD TGIF2LX WDR18 OR1C1 FURIN LRRD1 KLHDC8A AP1M1 CYP27A1 HRAS ANTXR2 PACSIN2 LARP4B BCO1 RNF43 TSC1 NPEPPS AQP7 RHOA SLFN12 TRIM50 SLITRK1 CYP4F11 RGR DUSP16 RTCB IRF2BPL OR4X2 WDR47 MFAP3L MTMR2 GNAS GRPR UBC BARHL2 LUZP4 LRRTM2 VHL CRTC1 MANEA ZC3H18 PHF6 ZNF365 GIGYF2 LARP7 AIM2 SMAD4 SLC12A7 CBX6 TTK ARID1A LRRC14B EEF1D YES1 DDX27 NRAS TCERG1 TMEM214 OR2T4 KCNK1 CHST12 OPTN HS3ST3A1 CTNND1 POLM SSTR5 RBM10 ARFGAP3 BCORL1 AP1B1 MAP2K1 NGFR SPNS3 MSH3 MXRA8 NBN SLC22A4 ERBB3 FOXI1 FUS HOXD3 TSSK6 GPR26 OR4D1 SYT7 OFD1 ADD3 KLHL23 MATR3 PCDHA11 NOVA1 IRF3 B2M TET2 PTEN CHEK2 SLC71A1 MSN SLC27A3 HOXB3 CDKN2A SETD2 TCF12 CX3CR1 TBC1D24 ENTPD2 QKI SPOP ZNF629 KRAS SLC34A2 TMEM266 IFT57 NPTX2 ZNF730 FBXO7 EIF1AX BTN3A1 KMT2C C5AR2 BCL9L SKOR2 CYP4F2 EHD4 AMIGO3 HOXD10 GABRD NMUR2 CDKN1B IDH1 BDKRB2 LHFPL5 ZNF14 QSOX1 EGFR OR2B11 TMPO SEC63 ZFP37 PLEKHA6 SLAIN1 ZDHHC8 PPP2R1A SLC35F3 SLC6A20 SLC16A3 ING1 CLOCK XPOT DAGLB GATA2 CIAO3 RTN4RL1 DLL1 FOXP2 BMPR2 ZFP36L2 OPRL1 VSIG1 PUS7 PRF1 SUZ12 ABHD17A ARID5A TMEM79 NFE2L2 SLC9A3 MLLT3 ZNF750 LCOR JPH4 TEAD2 GJA3 ZBTB26 GJA8 SLC20A2 WNT16 EIF2AK1 MESP2 ENPP7 CDC7 SOX1 TAS2R1 RPL22 PTX4 RBM6 KCTD3 PRR5-ARHGAP8 MOS TAF1B CETP OR9A4 RIT1 NELFE MAN1A2 ANGPTL2 SCLT1 SEC14L4 PBRM1 NXN SLC8A3 FCN2 SERPINA5 TTLL10 WNT9B HMMR OTX2 KLHL42 MTG2 OR2A5 GAA SCAF4 HOXA11 ATP6V1B1 OR5M10 RSPH14 SLC25A6 FOXD4 KRT85 CEP83 PCDHA9 RTKN2 EZH2 ZNF233 BCOR IDH2 EP300 SLC2A8 ITGA11 MAML2 PNISR PIGB KCNN4 GPR152 OR11G2 NEUROD6 MVK BPIFA1 TREML2 CHST4 CENPC PHACTR4 SLC46A2 EGR4 ZNF71 NPIPB13 LUC7L2 MEN1 ARHGEF16 ADGRG3 FZD2 KRTAP5-4 OR10H2 CBLN4 MCHR2 SLC41A1 STC2 TNK1 NUB1 LMX1B ZNF319 RUNX2 KCNC1 ZNRF4 CCDC66 PCDHGA3 FH USP45 MLH1 SLC22A9 OLAH SPRED1 CCDC73 KRT15 FXR2 LHFPL3 ZNF224 EXT1 OR2A12 PTCH1 PPP6C STAMBPL1 OR1F1 DYNC1I2 SLC18A3 SLC35F5 CDK8 ELOA XYLT2 FETUB OR10G8 ZNF276 FXR1 LRRC52 SLC3A2 BPI OR2Y1 GSDMB RUFY2 MAX ZNF503 PRL NFE2L1 PPM1D ZNF880 CHRM4 EHD3 JAK2 KCNK3 ACTA1 SMARCB1 CLCN7 ALX4 AASDH PUF60 S1PR3 SLC6A18 TMEM130 KDM6A SMC6 CDC14A HPS6 RAD50 SMARCD2 P2RY2 CCDC116 OR2W3 PDE6B SLC23A2 PAX6 FAS HSPA2 CASP8 FEM1A FAM181A TBP SPMIP7 PRKACG

Column: elife-59629-supp31.xlsx-CG_SSI_lists-CG_SSIr3_2SD; elife-59629-supp5.xlsx-SSI-CG_SSIr3_2SD; elife-59629-supp30.xlsx-CG_SOr3-CG_SSIr2-CG_SSIr3_2SD
Genes (568): NDST1 RPS6KL1 THBD TM9SF3 ASMTL FUS RHO OR5B2 TBX19 PIK3R3 MSH6 ZNF750 ZBTB26 FOXD4 SF3B1 MBD6 OR4X2 OPRL1 PHACTR4 PCDHA9 ANKS3 SLC2A8 RHOA IGSF21 NFE2L2 IRF2BPL HOXD10 MVK NBN BDKRB2 HOXD3 SMAD2 CERK OR5M10 GSDME RBM45 ZSCAN2 SLC35F5 RAD50 CSNK2A1 CDH1 OR2W3 CRHR2 CASP8 RTKN2 SMARCB1 OR4D1 CALB2 SMAP1 HAPLN4 LHFPL5 MAP2K4 ZNF207 OR10G8 IRF3 ST8SIA5 SLCO4A1 OR5AK2 OR10P1 VSIG1 MEN1 STAG2 PTEN PGC HLA-A QKI LCOR GP1BA OR5AU1 OPTN TACR1 KRTAP27-1 TP53 U2AF1 S1PR3 CCR4 CCNJL NOVA1 SRSF2 AMER1 LARP7 GJA3 STAU2 LMX1B ESRP1 SLC19A3 SLC34A2 SH3BP2 MTG2 MYD88 RBM10 KRT15 BPIFA1 PDS5B DYNC1I2 TSC1 ITGA11 SLC7A10 MFAP3L SMARCD2 SLC20A2 ITPRIP PAX6 DIRAS3 TBP SETD2 ABCG8 WDR47 ZNRF4 ABHD17A B2M CHRM4 CHRNB2 NF2 CDK8 PDCD1 ZNF135 OR2A2 KLHL23 CCDC66 EIF2AK1 GFPT2 SLC16A3 PNCK IRGQ EIF1AX RB1 PLBD2 SLC46A2 NMUR2 MESP2 NPTX2 CDC7 SLC23A2 TGFBR1 APC SLC6A18 CTCF ATM SMC6 PTPN11 MAX ACKR3 BCO1 ZDHHC8 PPP2R3B AGBL3 CEBPA FUT1 OR10G7 CRISPLD2 TNK1 JAK1 GPR31 RNF26 OR2A12 CYP4F2 PGGHG GDF6 ANTXR2 DRD2 FEM1A EZH2 CHST12 BCL11A ARFGAP3 CETP ZRSR2 ALPL KCNC1 CPN2 SLC18A3 AQP7 SLC16A1 BAP1 PRR5 TMEM266 CBX6 NTNG2 SCAF4 EP300 PRF1 TGIF2LX MYADM SARDH HNRNPL PPM1D SEC63 BIN1 KCTD3 SYT7 SIX6 ZNF503 WT1 RBM4 OR2T4 TMPO PRB3 MXRA8 MLH1 IFT57 CDCP2 OR2T34 SPATA20 TEAD2 MSI1 CEP83 OR4D9 IDH2 TNPO1 ZNF730 JAK2 KLF3 BRAF FGFR3 TCF7L2 ZNF319 BTBD17 STK11 MSL2 NRAS TRPV4 YAP1 AKT1 MDM2 CDKN1B NCK2 MAPK13 IL12RB1 CCDC73 KCNJ11 DUSP16 SLC26A6 SPOP SPRED1 EME2 SPPL2C TBXA2R H3-3A TSSK6 NELFE OR6C75 NLRC3 OR2J2 EGR4 MYCN RSPH14 KDM6A ZNF233 PHF6 PDE6B CDKN1A HSD3B1 ZNF71 SKOR2 WNT16 FOXP2 PIK3R1 PRAM1 MSH2 RTN4RL1 HOXA11 EHD3 CENPC PUS7 SLC41A1 DHCR7 KRT82 CNKSR3 MSH3 B3GALT1 EHD4 RFX5 PNKP NF1 ASXL1 INTS6L FASTK FOXL2 YTHDF3 CKAP2 PRRT2 ZNF276 VHL HS3ST3A1 ATP2B3 KCNJ5 TMEM130 UPF3B LARP4B SLITRK1 AXIN1 TMEM79 CX3CR1 KEAP1 MOS TBC1D24 CCDC116 PBRM1 TBL1XR1 SLC35F3 HAPLN3 TBX10 HID1 CYLD BTN3A1 CACNG2 PCDHGA3 ACTL9 PCDHGA12 CTNNB1 NGFR PACSIN2 KCNK3 CPEB2 CYP4F11 NRROS LHFPL3 EXT1 SLC22A11 SCLT1 ELOA OFD1 SUZ12 KMT2D SPNS3 GUF1 DAGLB LUC7L2 ZNF14 CDKN2A NPIPB3 MAP2K1 SLC8A3 OR2C1 KLHDC8A GJB4 RIT1 MTF2 PRKACG GABRD PNISR OR1F1 TAF1B MATR3 DAZAP1 AIM2 ARHGEF16 CRMP1 RAC1 CIAO3 OR2B11 MMP14 LRRC8A ERBB2 ZNF517 MED12 PROM2 GNAS MTNR1A TTK BARHL2 RPN2 PIK3CA LRRD1 PCDHA11 MSN ZC3H18 RNF6 TTLL8 CDK12 SLC5A2 STAMBPL1 SERPINA6 SSTR5 SLC22A4 CHEK2 VIPR1 MIDEAS NXN SLC24A3 SLC9A3 SLC27A3 CEP290 TFAP2D CHST11 RUFY2 SEC14L4 SENP6 UBC PRSS38 KRTAP5-4 TRDN SLC25A6 HLA-B NPIPB13 ARID1A ACVR2A OR10H2 MLLT3 USP45 CRP TRAM1L1 HRAS KRAS ENPP7 TREML2 RBM27 KCNG4 P2RY2 C5AR2 CBLN4 TAS2R38 FBXW7 OR4C3 FBXL18 LMAN1 BPI SLC45A4 ZNF813 GP5 CACNG5 EHD1 AXIN2 KNOP1 CYP27A1 TET2 RTCB HMMR DMRT3 FAM222B GIGYF2 FH WDR18 PRAMEF2 PPP6C EEF1D FZD2 DDX27 KMT2C SLC47A1 ZNF224 PRR5-ARHGAP8 STC2 NEUROD6 SLC6A20 HSPA2 ZNF92 PRLHR AMIGO3 CHRNG YLPM1 NCOR1 DLL1 ENTPD2 RBM6 SLC1A7 GAA MGA KCNN4 HNRNPR ZC3H13 FOXG1 TGIF1 PLEKHA6 OR1G1 GSDMB LIN54 SPATA31G1 PRR23C AKAP7 C5AR1 SLC71A1 LRRTM2 GPR26 ATP6V1B1 RPL22 TBR1 GRM6 OR1C1 ZFP36L2 ANGPTL2 GPR108 PIGB SMAD4 KCNN2 FAT1 BCOR SERPINA5 ARID2 TSC22D2 GRPR PCDHGB1 OR10R2 ST3GAL1 TCF12 OLAH SOX9 NSUN6 SOX1 XYLT2 CDC73 ADGRG3 PSEN2 SLC45A1 MRGPRX1 CHEK1 CLCN7 PUF60 SLC3A2 AASDH TAS2R1 AP1B1 ZNF629 S1PR5 TRIB2 HCRTR1 ZFP37 QSOX1 ENG FETUB OR6M1 KRT85 OR10H1 IDH1 OTX1 OR2A5 HNF1A ATRX ADRA1B CLOCK PCDHGA5 CACNB1 CTNND1 SNX8 DHX16 TRIM50 TGFBR2 FOXI1 OR8B12 SERPINB10 RASA1 OR11G2 OR6C65 CD79A MAML2 FAAP100 CCDC28A POLM SLC2A1 HIC1 BMPR2 TMEM214 BRD7 TTLL10 PTCH1 PCDHGA9 IWS1 RUNX2 RNF43 RGR ACTA1 GJA8 SLC22A14 CDC14A BIRC3 CCR7 EGFR

Column: elife-59629-supp31.xlsx-CG_SO_SSI_list-Genes_symbol_combined_list_1457
Genes (1009): TROAP CCR4 TAS2R41 VPS53 USP9X ACRBP DNAJC11 CCDC6 DAZAP1 POTEM BCL9L SMC1A CHUK FGD4 CRISPLD2 ERRFI1 NRAS CTCF TP73 RBM27 TARS1 HNF1A ATP11B BMPR2 SOX9 ZSCAN2 CFAP47 HOXA11 MAPK13 DOCK3 CCDC14 DAGLB MYD88 AASDH MVK RNF20 CD79A PRSS38 RAC1 SUPT16H ZBTB26 FZD2 SLC2A8 U2AF2 POLG2 ZNF135 SLC6A20 ATR SERPINB10 GPR152 NPTX2 OPRL1 PIK3R1 OR2W3 UBQLN2 RUFY2 DIRAS3 APPL1 TRIM37 BCO1 LCOR SUFU PCDHA9 KDM6A SLC22A11 LIN54 TRPV4 OR2C1 TBR1 RPL22 PTPN11 TMEM214 OR2Y1 NPIPB13 RAD54B DAXX CD93 XPOT AP2A2 OTX2 SLC5A2 SARDH CLSPN DNAJC2 C5AR2 VIPAS39 CAPN7 USP7 JPH4 YLPM1 ARHGAP11A GPSM2 CCDC178 PUF60 RIOK2 S1PR3 CPSF6 ADNP TBX3 ZNF418 OR10Z1 ZDHHC8 UGT2B17 PLBD2 CDC23 MATR3 KLHL42 EXOC1 SETD2 SNX8 RNF19A KMO FASTK OR6M1 RPS6KL1 HOXD12 CBX6 PKD2 KLHDC8A MLLT3 SLC41A1 TNK1 TBXA2R BDKRB2 CHRDL1 AXL ITGA11 CCDC73 IWS1 ZFP2 LHFPL3 CPN2 SMO CRP MBD6 PAN3 NTRK2 EDIL3 CTLA4 RNF26 B2M ICA1 HAPLN4 CHST11 HOXD3 NPIPB3 SHQ1 PIK3C2G RSRC2 NIPBL CEBPA CCND2 MIDEAS STAMBPL1 FEM1A RTCB SUSD5 ZNF207 ALK SLC7A10 GNAQ UPF3A ZNF503 CCND3 ZNF92 ATF6 SLC18A3 ZFP37 SIX6 RSL1D1 EIF2AK1 PDCD1 PLEKHS1 STAG2 ASIC5 PRKAR1A AXIN2 SLC6A18 MSH2 SLC16A3 TRIM23 SLFN12 MAP7D1 KMT2C XRN1 GNE GIGYF2 OR10G7 DHCR7 TNRC6B SLC47A1 GP5 TFAP2D CACNB1 KCNJ5 AMER1 GATA2 TET2 FUBP3 CCT3 SLITRK1 IL1RAPL1 H3-3A BIRC2 PIGB BICRA ZNF319 OR6C65 PNKP RECQL4 AHCTF1 SLC35F3 RET ERLEC1 SPOP LRRC52 RIT1 CREBBP THOC2 ZNF853 LUZP4 HSD3B1 TRIM48 SRSF2 ATAD2 CXXC1 WNT9B RPN2 ALPL MAP2K4 MSH3 ROCK2 KRT82 AGBL3 ZNRF4 KRTAP5-4 KIAA1586 WT1 ZNF441 FAT1 SPRED1 CEP135 U2SURP KLF4 PRAMEF2 SMAD3 PRL BTBD17 COBLL1 MED12 TSC1 UBR5 CACNG2 GGN CLCN7 MAX SENP6 PUS7 FAM181A RBPJ FDXACB1 DNMT3A CLCN3 DHRS2 ATF7IP MMP13 MFRP DMRT3 EME2 USP28 ANKRD36C NCOR1 RB1 OR8B12 ZNF224 U2AF1 ZNF14 PPIG TREML2 KLF3 OR5AU1 TRIB2 PTEN SPATA31G1 SMC5 CCDC82 STC2 CACNG5 IRF2BPL SOX2 RBM25 IGSF21 FLT3 RINT1 ST8SIA5 THBD TM9SF3 ABHD17A GNA11 PPP2R5D CBLN4 CENPI TAF1B XRCC6 CDC7 BRD7 ELOA NBN ERBB4 OFD1 TCHP RBM10 C14orf39 BAP1 FCHO2 NAA15 TBC1D10C RAF1 TBC1D24 CHRNB2 HPS6 SIN3A PPP6C NSUN6 OTX1 ADRA1B LRRFIP2 DHX16 OR11G2 LMX1B PTX4 PNISR LHFPL5 ADGRG3 ATP6V1B1 PRF1 YES1 CEP83 TBX10 BTN3A1 TRIM50 SPPL2C TSHR PRRT2 LUC7L2 CALB2 POLM USP8 CHRNG SLC14A1 ZNF563 SLC26A6 SLC24A3 PRB3 PACSIN2 B3GALT1 TMEM266 ARHGEF16 DNHD1 CIAO3 EHD3 FGFR3 NOTCH4 FBXO11 HIC1 DNA2 MLH1 NOTCH2 PRMT3 OR7C2 PHACTR2 MYC PHTF1 PCDHGB1 FURIN SMC6 KRAS SEC14L4 EGR4 PPP2R1A SCLT1 ZNRF3 FCN2 PBRM1 TJAP1 YAP1 NRROS MRGPRD ANXA10 ACTL6B LARP7 DLAT VIPR1 LARP4B PDS5A CASD1 PTPN2 GRPR FAS TCEA3 EEF1D SUZ12 GJA3 CKAP2 DRD2 IFT57 ZNF711 SLC2A1 OR10R2 PGGHG TRAF7 ENPP4 CTNND1 BRCA2 PIK3CA KCNN4 RNF6 AXIN1 IRGQ ASMTL RBM46 OLAH ARID5A BCL11A OR5B2 SLC19A3 PIK3R3 USP43 CRHR2 KIF25 TNPO1 NEUROD6 SEC63 PIGT INTS6L ARHGAP35 OXSM IDH3B TGFBR2 GDF6 SKOR2 CYP4F11 PLCG1 NTNG2 BAIAP2L1 AKAP7 PTCH1 EPB41L5 GABRD ERBB2 OR10P1 APC SLC25A6 KBTBD4 SPTY2D1 OR9A4 HMMR MFAP3L OR5M10 OR4D1 CHRM4 RHO CHD1L TRIM22 SLC8A3 SYT7 NLRC3 PPP2R3B ZNF491 SMAD4 PCDHGA3 PRR23C ALX4 ZNF517 PREPL NDUFS1 CETP DDX27 ING1 LRRTM2 ZNF34 AGAP6 SLC1A7 CAPZA3 RGR SPATA20 TTLL8 STAU2 S1PR5 MTMR2 OR2A5 SLC34A2 OR1G1 NFE2L2 FBXW7 EXOSC9 PSEN2 HLA-A TGIF2LX TTK ENG CDK12 KRT15 ARID2 OR4X2 SLC12A7 IDH1 FETUB ZNF730 SLC22A14 ACBD3 VWC2L STIP1 ARFGAP3 CYP39A1 STAT2 OR6C75 RNF43 ZNF215 KRT85 SAMSN1 TCF12 GPR31 PRAM1 EIF1AX ZRSR2 PRKACG TGIF1 CHST12 KDM5C CDKN2A BIN2 LRRD1 XPO1 C5AR1 ADAM10 NXPE1 PHF6 SLC46A2 BARD1 CNTN6 ANO10 CX3CR1 MAPK1 CCAR1 FERRY3 ABCG8 KRI1 OR10H1 CDK8 SLC20A2 CYLD BABAM2 CCDC116 FOXI1 HELLS SLC9A3 GNPTAB KCNK3 HTR1F FOXD4 FAAP100 OGT MAN1A2 GUF1 LRRC14B OR4D9 ZNF136 FOXP1 NPEPPS PLEKHA6 SLC71A1 BPI AP1M1 CERK TBP NELFE CD79B ZNF880 TNFRSF11B PDS5B OPTN NDST1 SPATA17 GSDME DYRK1A PALS1 KCTD3 IL12RB1 XYLT2 ACTA1 GPR26 FH AQP7 SLC22A4 ZMYM3 SLC23A2 KCNG4 EED ASTE1 CHEK1 OR2A12 HCRTR1 ZNF813 MDM4 SLC16A12 CLOCK TBX19 WRAP53 REL ATRX TBL1XR1 MGA RNF103 TAS2R1 MYCN KLK15 CHEK2 OR10H2 CUL3 ANGPTL2 MCM6 SLC35F5 AP1B1 SBNO1 KNOP1 RBBP5 PPP1R21 CCDC66 SERPINA4 ZC3H13 CSNK2A1 P2RY2 WDR47 GPR108 SOWAHB PCDHGA12 MCM7 WDR18 MBOAT1 MARCHF7 FUS ERBB3 KAT8 NONO GJA8 TMTC3 OR1F1 PLK2 HS3ST3A1 UPF3B RAB11FIP5 KEAP1 MYADM TMEM161B BRCA1 SLCO4A1 CFHR3 FOXP2 CFI MSN ACKR3 KMT2D GNAS KRTAP27-1 ETV6 UBC LRRC8A TAS2R38 SLC45A1 GP1BA HGF RAD21 ANTXR2 PIAS2 CFP CDKAL1 OR7C1 HLA-B DLL1 PNCK ENTPD2 KLHL7 SMARCA4 MTOR TP53 CDH26 USP45 COLQ KANSL1L PHACTR4 OR2A2 SLC45A4 BTNL3 PRR5 VHL TEAD2 YTHDF3 PRR5-ARHGAP8 MPL STAT5B AGT EPYC WAC CCR7 KDM5A TSC22D2 HOMEZ CCDC28A ZNF292 MICU3 HMGXB4 NF2 CEP290 MAML2 PRKAR1B KLHL5 TRDN RAD50 CCNE1 SF3B1 TXLNA MSH6 OR4C3 CASP8 CES5A DUSP16 ZNF844 CDKN1A ADD3 CDH1 ST3GAL1 SMAP1 OR5AK2 TACR1 TAS2R60 METTL25 ZSCAN31 NT5C2 PIK3CB MTG2 BCOR PRLHR NMUR2 ARID1B ACVR1B IRF3 TNFSF11 CDCP2 ZNF629 EHD4 KIT FAM222B SLC17A2 CMTR2 HAPLN3 GAA NXF1 BIRC3 MCHR2 OR2T4 GJB4 HNRNPR TMEM130 SLAIN1 FGF3 AKT1 KCNC1 OR1C1 G2E3 DYNC1I2 HNRNPA2B1 FOXG1 AURKA RBM4 ITPRIP SPNS3 RSF1 OR2J2 CHST4 PHF2 RARA NUB1 DDX3X RASA1 ITGBL1 FUT1 AIM2 IL2RG LUZP1 LMAN1 FAM227B DMRTB1 COIL MTF2 ASXL1 MRGPRX1 IDH2 FBXO7 NMT2 SLC35F1 DDX17 KANSL1 H3C2 ZNF276 IRS2 FXR1 OR9G1 RUNX1 ZNF233 SLC16A1 SERPINA5 RCOR3 ENPP7 RUNX2 MANEA CDKN1B ZNF649 PRKCI SMARCD1 GALNTL5 MRE11 NFIX RTKN2 NFE2L1 ZNF365 MAP9 RMDN2 GRM6 ZNF750 CPEB2 FXR2 CDCA7L GTF2E1 BARHL2 OR2T34 NF1 KCNQ1 AFP ACTL9 QKI RNF111 SPMIP7 CTSG ZNF71 ANKRD33 SAG TMPO ZC3H18 HSPA2 PAX6 OR2B11 SCAF4 BPIFA1 RFX5 BCL6 TTLL10 CYP4F2 CDC14A JAK1 SAFB2 GFPT2 MMP14 PARN CDC73 PGC NOTCH1 ZNF23 HDX HOXB3 TAF1 CTNNB1 RBM6 TGFBR1 ATG14 G3BP2 TCF7L2 KCNJ11 CCDC181 CCNJL N4BP2L2 MAP2K1 KLHL23 GLT6D1 RTN4RL1 HNRNPK EXT1 PKN2 HID1 SOX1 SERPINA6 CRMP1 FBXL18 MXRA8 PPM1D NOVA1 MIS18BP1 TUBD1 MEN1 CCDC7 EGFR GRB14 LUM TEX11 FOXL2 NGFR PAXBP1 KCNN2 DENND4C ZFP36L2 AMIGO3 VSIG1 ZMYND10 ACVR2A ESRP1 STK11 WDR20 MTNR1A ASXL2 QSOX1 SLITRK6 SLC3A2 MROH5 SLC22A9 FGFR2 EP300 ZBTB18 TMEM79 SASS6 SSTR5 WNT16 RHOA MSL2 KPNA5 KCNK1 STAM2 PROM2 PMS1 EZH2 PCDHA11 RARS1 SH3BP2 JAK2 CRTC1 DDO ACAP2 AAAS PCDHGA9 ANKRD34C OR52N5 MESP2 HOXD10 DDX4 TRAM1L1 MOS CENPC PDE6B ANKS3 GSDMB RIOK3 DICER1 DIS3 BIN1 MSI1 NXN TSSK6 ATP2B3 ATM SLC27A3 EHD1 CNKSR3 HNRNPL TCERG1 RBM45 DYNC1LI1 CEP95 ETV1 BRAF SMARCB1 SSX5 MGAM FAR2 BRIP1 PSPC1 RSPH14 CYP27A1 POLE MORC4 SMARCD2 FASTKD4 POT1 TRAFD1 SMAD2 BCORL1 HRAS BDKRB1 CNR1 MDM2 ARID1A MCMDC2 TSGA10 HYCC1 NCK2 ESR1 OR10G8 ZNF354B FOXA1 NAA35 PCDHGA5

Column: elife-59629-supp2.xlsx-CG_SSI2SD_rNSM_0_125-CG_SSI2SD_rNSM_0_125; elife-59629-supp1.xlsx-CG_SSI2SD_rNSM_0_125-Gene_symbol
Caption: than threefold higher than expected taking into account mutational signature-derived substitution probabilities of tumors (**Supplementary file 2**)  Comparison of the lists of genes in datasets CG_SSI2SD_rNSM > 0.125 and CG_SO2SD_rMSN > 3.00 with the lists of genes in datasets CG_SO*2SD_rNSM > 3 and CG_SO*2SD_rMSN > 1.50, respectively
Genes (423): RNF20 MAP2K4 PDS5B ROCK2 RTCB ATG14 RAD54B SMARCD2 ZNF418 PKD2 ZRSR2 NF1 NOTCH2 CD79A KLHL42 APPL1 PAX6 RNF6 RFX5 IL2RG POLM ARFGAP3 ATF6 CTNND1 ASTE1 HMMR SMAP1 ZMYM3 DDX27 MSH2 ZC3H18 PIGB LUC7L2 RARS1 ADD3 OXSM RAB11FIP5 PPP1R21 TSC1 KANSL1 RBM27 MORC4 ADNP TCHP XPOT SMARCA4 NXF1 SERPINB10 PLEKHA6 WNT16 STAT2 ING1 OPTN DHX16 CCDC66 KNOP1 ARID1B DYRK1A USP43 ZNF491 CFP AXIN1 EXOSC9 WAC MICU3 KMT2D SMC5 SLC17A2 UPF3A NSUN6 CAPZA3 ALX4 DLAT STAT5B PDCD1 TARS1 DNA2 OLAH ELOA ZNF880 PRMT3 NF2 AGT MRE11 ATF7IP ASXL1 TSGA10 RBM6 ZNF853 TCERG1 RNF111 EPB41L5 AIM2 FBXW7 NBN CCDC73 TP53 AAAS LRRFIP2 USP45 TNRC6B FCHO2 TP73 EPYC TNFRSF11B CASP8 SPATA17 C14orf39 IFT57 PNISR RBM45 SEC63 CHRDL1 RINT1 COIL CFI LARP7 CDC7 FAS CCDC28A OR52N5 ZNF233 CREBBP ANO10 XRN1 HTR1F CEP135 PTPN2 SIN3A SAMSN1 GRB14 SPATA31G1 PIK3R3 ZNF14 OTX2 ZNF276 BCORL1 DNAJC2 PHACTR4 DAZAP1 SLC16A1 NOTCH1 RUNX1 ZNF292 CDC73 PPP2R3B RSF1 WT1 CYLD CCR4 CKAP2 SMAD2 BCOR RTKN2 GUF1 ZC3H13 PPM1D CCDC6 ERRFI1 ZSCAN31 UGT2B17 TTK USP9X ACVR2A CDKN1B NUB1 FXR2 EDIL3 IWS1 MAX CCAR1 CCT3 ZNF23 TMPO PTCH1 DOCK3 FAR2 TEX11 FOXP1 ZDHHC8 ATRX JAK1 NIPBL PHF6 OR7C1 PRKAR1A UBR5 ASXL2 PTEN QKI KIAA1586 XYLT2 BAIAP2L1 RMDN2 MVK ZNF441 MTMR2 ZFP36L2 SLC22A9 SLC27A3 PIK3R1 RBM46 SCLT1 MAN1A2 BABAM2 CDK8 KANSL1L MTF2 SENP6 TCEA3 SLC3A2 MSH3 VPS53 ATP11B HNF1A ZFP37 AHCTF1 APC BIN2 ACVR1B UBQLN2 AXIN2 KCTD3 SLFN12 NELFE PLK2 TRDN CCND3 TRIM22 OFD1 OR6C75 EIF2AK1 SPTY2D1 RNF43 CDC14A MCM6 CPEB2 B3GALT1 ATP6V1B1 CNTN6 AKAP7 TGFBR2 RB1 RAD50 CCDC181 B2M CD93 SLC71A1 HMGXB4 SOX9 PAN3 SLC35F1 SLC23A2 G2E3 CEBPA DDO TGIF1 BRCA2 KDM5C PPP6C ICA1 EP300 CDCA7L SLC35F5 SLAIN1 LARP4B CDK12 CTCF SAFB2 PPIG CDKN1A ZNF136 HLA-A PALS1 CEP290 FETUB CHEK1 IL1RAPL1 HNRNPL RBBP5 SETD2 SMARCD1 DUSP16 RBM10 MAP7D1 BRD7 PBRM1 MCHR2 MGA KDM5A BIRC3 BICRA FAM227B ACBD3 STK11 CRTC1 UPF3B LMAN1 CSNK2A1 WRAP53 SMC6 RSRC2 SASS6 DYNC1I2 TNPO1 CCDC82 BCL9L FAT1 ANTXR2 MIS18BP1 ARHGAP35 OR2J2 GNPTAB RBPJ MBD6 ZNRF3 MFRP STIP1 HELLS MIDEAS CLSPN ZNF750 AGBL3 ARID1A YLPM1 ZNF563 CMTR2 CERK USP28 RUFY2 DNAJC11 NCOR1 PHTF1 DDX17 ACTL6B ACAP2 COLQ TGFBR1 CENPC CDKN2A CDH1 DAXX TRIM37 ATAD2 MEN1 CDH26 NAA15 VHL ZNF365 CHUK TRAM1L1 TCF7L2 JPH4 ATM LUZP1 MXRA8 PMS1 DYNC1LI1 AP2A2 FXR1 ARID2 OR9A4 TEAD2 WDR47 STAU2 CEP95 TNFSF11 KLF3 TTLL10 BMPR2 FERRY3 MGAM AASDH CLCN3 OR2Y1 RNF103 SPRED1 AMER1 CEP83 CCDC178 KBTBD4 RPL22 STAMBPL1 TM9SF3 KDM6A HLA-B STAG2 SLC22A4 CTLA4 CCR7 CCDC7 PRRT2 CAPN7 PHF2 USP7 FGD4 GIGYF2 ESRP1 CLOCK TAF1B TET2 TBC1D10C RAD21 INTS6L PUS7 HPS6 PAXBP1 MLH1 RASA1 HYCC1 SBNO1 SMARCB1 MCM7 SCAF4 SMAD4 KMT2C BRCA1 BAP1 CCDC14 ZNF215 MSH6 COBLL1 FUBP3

Column: elife-59629-supp2.xlsx-CG_SSI2SD_rNSM_0_125-CG_SO_2SD_rNSM_3
Genes (126): PTEN CDCA7L ASXL2 AGBL3 DUSP16 B3GALT1 MAP2K4 MSH2 APC RUNX1 CCR7 KDM5C B2M CCR4 NOTCH1 CDC7 CDKN1A NF1 ATRX ATM SETD2 RASA1 CDC73 SLC16A1 PRRT2 USP45 PHF6 WT1 CDKN2A CDH1 FAT1 SOX9 IFT57 RIC8A RNF6 ZFP36L2 AXIN1 BCOR ZNRF3 CASP8 CREBBP TGFBR2 NOTCH2 EPYC SF3B4 CDKN1B BRD7 FBXW7 SMARCB1 CCND3 TCEA3 SPRED1 GFI1 ATP6V1B1 KDM6A ELL SLC27A3 PIK3R1 RNF43 WNT10B SMAD4 RAD21 CSNK2A1 GATA3 ARID2 CDK12 HLA-A ING1 AMER1 TRIM22 KMT2D BAP1 CTCF FAS NSUN6 CEBPA TSC1 MTMR2 ARHGAP35 NF2 MGA TET2 CTNND1 DAXX ARID1B ZNF276 KMT2C ACVR2A IWS1 RBM10 RBM46 SMAD2 GGT7 STK11 PTCH1 HLA-B COBL LHX3 BMPR2 TSC2 ASXL1 LMAN1 ZNF14 LUC7L2 SLC16A8 MEN1 ARID1A TCF7L2 NCOR1 ELF4 AMBRA1 PPM1D TP53 USP43 SMARCD2 RB1 PAN3 MLH1 PBRM1 CYLD ZNF750 TGIF1 COLQ VHL TGFBR1 STAG2

Column: elife-59629-supp2.xlsx-CG_SO2SD_rMSN_3_00-CG_SO2SD_rMSN_3_00; elife-59629-supp1.xlsx-CG_SO2SD_rMSN_3_00-Gene_symbol
Genes (289): FOXA1 CDKAL1 POLM SERPINB10 TUBD1 PHACTR4 POLE PLEKHS1 KCNJ5 KANSL1L IRS2 MDM2 EZH2 NRAS GPSM2 BRIP1 CASD1 NTRK2 MIS18BP1 MYD88 CHEK2 PKN2 ERBB4 SPOP GATA2 MAP7D1 RIT1 SMC1A GTF2E1 RIOK3 FETUB H3-3A SLC14A1 NXPE1 RECQL4 LRRD1 SBNO1 HOMEZ AGAP6 XRN1 ANKRD36C PDCD1 IDH2 CPSF6 ANO10 TNPO1 ALK HNF1A CEP290 AKT1 EIF1AX CLOCK PIK3CB FGFR2 TRAF7 SUPT16H PIK3R3 RAF1 MARCHF7 BCL6 TRDN NOTCH2 PMS1 ADAM10 PDS5A U2SURP AXIN2 JAK1 THOC2 RAC1 TMEM161B PLCG1 MAX FLT3 LUZP4 RAD21 EGFR DNHD1 POLG2 CAPN7 CCND2 GNAQ STAM2 TRIM23 ERBB2 CCNE1 TTK MED12 GNA11 PREPL OGT RUNX1 CFHR3 MAP9 TAF1 CDK8 KMO NFE2L2 TBX3 ESR1 CUL3 ATM ZFP37 SEC63 DDX17 DLAT ZFP36L2 CHEK1 GNE TRIM48 SUZ12 FBXW7 ZNF844 TP53 PPP2R1A FASTKD4 CENPC POTEM ACVR1B CENPI ERRFI1 DIS3 SMARCA4 BTNL3 MPL KEAP1 AFP C14orf39 BIRC2 PIK3CA ITGBL1 CCDC178 CHD1L SOWAHB ZNF649 SF3B1 SPATA31G1 HNRNPA2B1 FGF3 PARN PHACTR2 AURKA CEP135 XPO1 KDM5C TGFBR2 UPF3B YAP1 ATAD2 ETV1 JAK2 G3BP2 CTNNB1 PIAS2 NAA35 SMO H3C2 KPNA5 EP300 FOXL2 PTPN11 METTL25 KAT8 ANXA10 DNMT3A OR6C75 TMTC3 EXOC1 SRSF2 KLHL23 KLHL5 ASIC5 ERLEC1 NBN ETV6 COBLL1 AIM2 MYCN PIK3C2G ENPP4 MYC SAG GNAS KLHL7 TXLNA CYP39A1 NMT2 KLK15 SLC27A3 TSHR RNF19A STAT5B HDX MCMDC2 MMP13 FBXO11 BIRC3 RIOK2 TJAP1 ROCK2 PPP6C GALNTL5 SMAD3 KLF4 YES1 SHQ1 MTOR U2AF1 TAF1B PRB3 SUFU KIT EED BRAF BABAM2 TROAP TBL1XR1 MRE11 CPEB2 MANEA KDM5A POT1 MTF2 ARHGAP11A ZFP2 REL SLC3A2 KRAS HGF DDX3X HNRNPK NT5C2 HRAS MAP2K1 NOTCH4 LUM RHOA RAD50 VWC2L ZNF354B SMAD4 USP8 PRKCI MICU3 CDC23 N4BP2L2 AXL DDX4 DNA2 CEBPA RARA SOX2 MAPK1 RSL1D1 IDH1 FGFR3 BRCA1 PLK2 NONO RET SLITRK6 PSPC1 BRCA2 SLC22A4 NDUFS1 IDH3B U2AF2 FH TGFBR1 SSX5 BARD1 CDC73 TCF12 COIL CXXC1 CD79B XRCC6 ZNF711 SPMIP7 MDM4 TCHP DICER1 ATR RBM25 CFAP47 ERBB3 DENND4C PUS7 TRAFD1

Column: elife-59629-supp2.xlsx-CG_SO2SD_rMSN_3_00-CG_SO_2SD_rMSN_1_50
Genes (93): CTNNB1 FOXL2 KDM5A ACVR1B HNRNPA2B1 MAP2K1 MPL JAK1 FGFR3 CHEK1 RUNX1 MYD88 AKT1 RAD50 SMAD3 SF3B1 YAP1 MAX EP300 GNAS CIC U2AF1 PPP2R1A TGFBR2 MYCN BRAF STAT5B LRRD1 SUZ12 KIT RAC1 RSL1D1 EZH2 TBX3 TROAP CEBPA PIK3R3 H3C2 RIT1 RECQL4 ZFP36L2 ERBB3 EGFR CHEK2 PLK2 CD79B GATA2 EIF1AX H3-3A FH TBL1XR1 IDH1 MED12 DNMT3A NONO RHOA ETV6 TRDN TRAF7 MANEA FBXW7 KCNJ5 ESR1 AURKA TCF12 RARA TP53 NFE2L2 PTPN11 PPP6C FGFR2 SMARCA4 ERBB2 KRAS HRAS PDCD1 IDH2 SHQ1 FLT3 YES1 BIRC3 NRAS SLC27A3 KLHL23 PRB3 JAK2 PIK3CA SRSF2 KEAP1 DDX3X SPOP SMO TGFBR1

Column: elife-59629-supp20.docx-1-CAT; elife-59629-supp18.docx-1-CAT; elife-59629-supp22.docx-1-CAT; elife-59629-supp21.docx-1-CAT; elife-59629-supp23.docx-1-CAT; and 1 more
Caption: Expected fractions of nonsense, missense, and silent substitutions of various codons in the absence of selection assuming that only C>T and G>A mutations occur
Genes (15): SFXN1 ATM MPG GUCY2C GLYAT SERPINA1 FLVCR2 DOCK11 QPCT AGA AGT GCA TAT FBN2 GCG

Column: elife-59629-supp20.docx-4-TAG; elife-59629-supp18.docx-4-TAG; elife-59629-supp22.docx-4-TAG; elife-59629-supp21.docx-4-TAG; elife-59629-supp23.docx-4-TAG; and 1 more
Caption: Expected fractions of nonsense, missense, and silent substitutions of various codons in the absence of selection assuming that only C>T and G>A mutations occur
Genes (16): DOCK11 GCG CGA GCA TSHZ1 MPG FBN2 GLYAT CAT PCYT1A TAT SFXN1 FLVCR2 GUCY2C UGT8 SERPINA1

Column: elife-59629-supp20.docx-7-AAC; elife-59629-supp18.docx-7-AAC; elife-59629-supp22.docx-7-Unnamed_5; elife-59629-supp21.docx-7-Unnamed_5; elife-59629-supp23.docx-7-AAC; and 1 more
Caption: Expected fractions of nonsense, missense, and silent substitutions of various codons in the absence of selection assuming that only C>T and G>A mutations occur
Genes (16): SERPINA1 GCG GCA GGT1 GAA GUCY2C GLS CAT SFXN1 FBN2 MPG ITGA2B GGCT TAT GLYAT QPCT

Column: elife-59629-supp20.docx-8-Unnamed_5; elife-59629-supp21.docx-8-Unnamed_5
Caption: Expected fractions of nonsense, missense, and silent substitutions of various codons in the absence of selection assuming that only C>T and G>A mutations occur
Genes (16): GUCY2C FLVCR2 GLYAT CGA GCA QPCT GAA DOCK11 GCG TBX1 GGT1 GLS GGCT ITGA2B AGA TGM2

Column: elife-59629-supp14.docx-0-WTC
Caption: that their mutation would lead to nonsense (N), missense (M), or silent (S) mutation (**Supplementary files 14**)  Expected fractions of nonsense, missense, and silent substitutions of various codons in the absence of selection assuming that there is no difference in the probability of the substitution classes C>A, C>G, C>T, T>A, T>C, and T>G
Genes (20): SERPINA1 QPCT CGA TAT AGT DOCK11 AMH GLYAT CAT GCG MPG FBN2 GUCY2C ATM TBXT GCA TBX1 SFXN1 AGA FLVCR2

Column: elife-59629-supp14.docx-6-TAG
Genes (17): GLS GAA MPG ITGA2B DOCK11 GUCY2C TAT GLYAT GCA FBN2 SFXN1 QPCT GCG GGT1 CAT SERPINA1 GGCT

Column: elife-59629-supp14.docx-7-ACT
Genes (17): GUCY2C CGA QPCT TBX1 FLVCR2 TGM2 ITGA2B AGT GGCT AGA GGT1 GCA GLS GLYAT GCG GAA UGT8

Column: elife-59629-supp13.xlsx-SO-Gene_name_N500_997_genes; elife-59629-supp11.xlsx-N500-Gene_name_N500_997
Caption: somatic mutation per gene was set as 0, 50, 100, or 500 (Supplementary files 11–**13**)  Negatively selected genes in datasets N0, N50, N100, and N500.Sheet ‘SO’ lists the genes/transcripts in datasets N0, N50, N100, and N500 that contain transcripts of human protein coding genes with at least 0, 50, 100, or 500 somatic substitutions in tumors, respectively. The lists of negatively selected genes identified by others were taken from the publications of Weghorn and Sunyaev, 2017, Zapata et al., 2018, Zhou et al., 2017 and Pyatnitskiy et al., 2015. Sheet ‘statistics’ indicates the number of negatively selected genes identified by others that are present in the N0, N50, N100, and N500 datasets. Note that only 48%, 64%, 77%, and 89% of the negatively selected genes identified by Weghorn and Sunyaev, 2017, Zapata et al., 2018, Zhou et al., 2017 and Pyatnitskiy et al., 2015, respectively, are present in the dataset N100 that we have analyzed in the present work
Genes (601): PTEN UTP20 PCDH15 ATRX JAK1 SRCAP AFF2 FLNC GNAS BLTP1 PIK3CG VWF MYH8 AKT1 SVEP1 COL4A5 BAP1 JAK3 FBXW7 PCDHA8 COL11A1 SLIT3 EPHB1 CHD4 KCNJ5 SI ERBB4 RP1 SACS PTPRD COL5A3 SCN7A MYO7B KCNT2 CNOT1 PLCG1 EP300 PLXNB2 TRRAP PCDHA2 CRB1 FLT4 FAT3 NLRP3 ASH1L ARID1B PCDHA5 CACNA1H NF1 ANKRD11 GRM8 GRIN2B AXIN1 DSP CHD7 GRID1 CACNA1I FRY UNC5D ATP2B2 MYO3A FRAS1 SORL1 HMCN1 UNC13A GLI2 HECTD1 PCDHA11 DNAH11 ZNF462 ADGRG4 MYH13 ASTN1 NPAP1 ROS1 CARD11 KIF21B HSPG2 CDK12 KIAA1217 PCDHB3 SPATA31D1 BRCA2 SCN5A VHL PCDHA7 PDGFRB PTPRS MUC6 PCDHA4 ZFHX3 SLITRK5 HERC1 TAF1L ANK1 LOXHD1 CELSR1 THSD7A COL6A5 CSPG4 LRBA CELSR3 DMXL2 KDM5A ADAMTS16 ADAMTS9 NOS1 CELSR2 TEP1 REV3L MAP1B PCDH11X SCN9A ATR COL4A2 CASR BRINP3 NSD1 NALCN ABCA4 CFAP65 DNAH9 CNTN6 SCN10A PCDH9 SCN3A ZNF804B ARID1A ADCY8 EPHA5 HIVEP2 RICTOR GRM5 GOLGB1 GRIN3A RIMS1 ABCC9 MYLK DNAH17 SALL1 NCOR1 KDM5C FAT4 POLE MUC5B PAPPA2 BIRC6 DNMT1 ZNF831 JAK2 ROBO1 UNC13C FLT3 CSMD3 PIK3C2G PKHD1L1 PCDH18 POLQ DNHD1 DOCK3 PTPRB F5 ALK NLRP7 COL7A1 MAGI2 VPS13C STAG2 OTOF NCKAP5 PBRM1 MDC1 SIPA1L3 COL6A3 PCDHA12 DNMT3A CREBBP ZNF536 SMG1 CDKN2A KCNH7 VPS13D DNAH8 COL22A1 FN1 CACNA1D TENM4 CFAP46 AR DSCAM WDFY4 PCDH10 TMEM132B PCLO FASN PLCE1 SDK1 DNAH3 AFF3 HIVEP3 PAK5 MYH2 HIVEP1 ABCA3 FLT1 UBR5 LCT LAMA2 KMT2C TRPS1 DYSF DLC1 TNR ADGRL3 COL5A1 FER1L6 BOD1L1 TRHDE ROBO2 PAPPA CR1 SZT2 PLXNA2 SPEG SIPA1L2 TNC CACNA1A MAP1A ATM CDH18 FBN1 MYOM2 KIF2B IDH1 TG SETD2 ANKRD30A HELZ2 MKI67 TPO EGFR TDRD6 CHD6 MYH1 SORCS3 PREX2 MYO15A COL24A1 TRIO TLN2 IGSF10 CPAMD8 GLI3 SLITRK1 DMXL1 SHANK1 CDH8 LAMA5 SCN4A FLG2 C3 PTPRT NRAS PCDHB7 KIT TP63 RPTOR UBR4 VCAN DNAH2 WDR87 PCDHA13 DOCK2 ERBB2 ANK2 PIK3CA PDGFRA MYH4 TNN ADCY2 AHNAK NEXMIF FLNB PLCB4 RANBP2 VPS13B ASTN2 PCDHA1 MED12 MYO16 SRRM2 USP34 MGA PPP1R3A SVIL DCHS1 TCHH NRXN3 AMER1 ADAMTS12 CD163L1 MYH11 CACNA1B EVPL TRPM2 NOTCH4 COL4A1 HRAS WDFY3 TACC2 TECTA TRPM6 FAM47C NF2 TRPM3 LRP2 NOTCH3 MUC16 ATP10A CHD8 CTNND2 FLNA ZNF521 TSC1 GRIN2A ABCA7 CNTNAP2 DCHS2 KCNB2 DICER1 PCDHA3 FBN3 NLRP13 FAT2 RYR2 FGFR3 BCOR SYNE1 DISP3 ZNF99 MACF1 EPHA6 NBEA KIF26B PCDHGA2 ADGRL2 RNF213 ABCC8 CDH10 KDM6A TET2 HECW2 KEAP1 HCN1 PLCB1 RYR3 FMN2 COL15A1 SPTBN5 SDK2 HECW1 MYH7 COL12A1 SALL3 ESR1 MYH3 NCOR2 PLCH1 DMBT1 SPTA1 KRAS PCDHA9 LAMC3 KMT2A ACACB TLL1 ADGRB3 TSHZ3 SPEN LAMA1 CFH MTOR SPTBN4 CTNNB1 RB1 RIMS2 HUWE1 MUC12 MUC17 RELN ZNF469 SYNE2 ZDBF2 KMT2D PCNT ASPM ITPR2 COL3A1 DNAH5 NTRK3 TMEM132D BRAF PEG3 ADAMTS18 RBM10 PLCG2 PXDN NOTCH1 DSCAML1 RET CNTN5 MEGF8 ABCB1 THSD7B MYH9 FAM135B MYH15 GRM3 MYT1L CNTNAP5 TP53 PRDM9 FRYL MYCBP2 ABCA2 DNAH1 CEP350 TSC2 CENPF CACNA1S RP1L1 ABCA8 GRID2 EPHA3 GCN1 FAM47A MAGEC1 RYR1 ZFHX4 SPTBN2 MET NIPBL LYST SPTB DNAH7 DCC GRM7 FBN2 SETBP1 STAB1 NAV3 MUC5AC IGF1R F8 VPS13A KALRN DNAH6 CDH4 PPFIA2 HDAC9 BRCA1 HERC2 HECTD4 PCDH17 LPA CMYA5 KSR2 SIGLEC1 HTT PKDREJ RIMBP2 NAV2 ZNF423 LRP1B KNDC1 CUBN SCN11A SETX HRNR COL1A2 BSN KCNH5 SPTAN1 DIDO1 HGF SORCS1 STAB2 DYNC1H1 PCDHB5 CDH1 EP400 ABCA13 PKD1 SAMD9L CUL9 GTF3C1 ZFPM2 MYO5B ERICH3 FLG MED12L SCN2A GALNT17 PCDHA6 SPATA31D4 GRIA1 LRRC7 MROH2B ITPR3 CSMD2 TENM2 UTRN FREM1 ACAN CACNA1G SF3B1 APC NFE2L2 KDR PTCH1 SPTBN1 ITPR1 GPR158 COL4A4 FGFR2 FREM2 LAMA3 SPAG17 ARID2 AKAP6 ERBB3 PKD1L1 AKAP9 TRANK1 SMAD4 FAT1 MDN1 GRM1 AKAP13 ANK3 TEX15 OBSCN SLIT2 USH2A SMARCA4 PTPN11 PTPRZ1 TENM1 ASXL1 SPHKAP APOB ABCA12 DNAH14 MYO18B CD163 DOT1L CFTR PDE4DIP FNDC1 ANKRD17 ADAMTS2 XIRP1 JCAD UNC79 KIF4B MXRA5 PKHD1 ADAMTSL3 TIAM1 ZNF91 PTPRC SCN1A MAP2 XIRP2 CDH23 ZNF208 MYH6 CDH9 CACNA1E NRXN2 NBAS NWD1 EPHA7 PLEC KIF1A COL14A1 ZEB2 PDZD2 NEB NOTCH2 CIC LRRK2 WNK2 LRP1 COL6A6 ZNF804A PCNX2 CACNA1C ADAMTS20 ADGRV1 MYO7A

Column: elife-59629-supp13.xlsx-SO-Weghorn_list_147_genes
Genes (137): NIPBL TIE1 ISM2 GTSF1L ARHGEF10 RNF170 CCNG2 SLC25A17 ARHGAP11B ABRA ASIP NUCLEOLIN MAOB BEX4 ILF3 FCRL3 RASSF6 CDC42SE2 FAM131B DMAC1 BCL2 THYN1 OGN PZP AP2S1 RAB23 CENATAC RBFOX3 SMNDC1 EAF2 PCP4L1 POTEI PHF1 ACSM2A BRD9 SLC25A40 SIPA1L1 SORBS2 SNRNP35 ALKBH2 NBPF3 HP HLA-DPB1 ATAT1 TUBB GJB5 PCLO COPB2 TMEM106B NSA2 DNAJC2 USP11 UTP15 ERICH3 VCPKMT STARD5 EIF3H PFKFB2 RPL39 ACSM1 KRT75 CTBP2 C18orf54 DIAPH1 LYRM1 AKAP12 REEP3 SLC39A6 GPHRA RPL4 STX17 PRR4 CYBB TNXB TECTA WRAP53 GALNT6 LBX2 H4C3 ARIH2 PSMA8 PIGT TCF19 POLR3C KRR1 CKAP5 ZSWIM7 SNX5 GAS2L1 ERVW-1 F13A1 REV1 PPL ZNF80 SLC38A2 SLC22A2 MDM4 ZNF208 DNAAF5 SON FAM181A TMEM139 HTR2B TERT IL10 PAIP2 TAF13 ZNF395 TRPC4 ALDH1A1 PCMTD2 CLIP1 IFT56 EDC3 DLEC1 ZNF43 GPRIN2 CCT8 ESYT1 CYP2C9 AP3D1 PAX6 AKR1A1 YIPF2 PSMD2 DNAH17 VPS13B ZNF182 OBP2B ESPL1 ELN LSM6 PDE4DIP STXBP3 KCNJ13 MBTD1 MYO5B
